Paper: PMC6956372
Source: Rummagene, which extracts columns of genes from supplementary tables. Genes are given as human symbols even where the study used another organism, and not in the table's order.

Column: ol-19-02-1338.nxml--Gene
Caption: the QuantiFast SYBR Green PCR kit (Qiagen, Inc.) using specific primers for each gene (**Table I**)  List of primer sequenceshTERTCa-125IL-6IL-8BMP2ERCC1GAPDHGLUT-3GLUT-1HIF1α
Genes (6): BMP2, ERCC1, GAPDH, IL6, SLC2A1, SLC2A3
